Paper: PMC12616971
Source: Rummagene, which extracts columns of genes from supplementary tables. Genes are given as human symbols even where the study used another organism, and not in the table's order.

Column: 13020_2025_1259_MOESM9_ESM.xlsx-Huh7-Huh7
Genes (473): AACS ABCB8 ABCC2 ABCF3 ABHD14B ABRAXAS2 ACAD8 ACSM2A ACTA2 ADCY3 ADGRL3 ADH6 ADO AFAP1L2 AFG2B AKAP17A AKR1B10 ALDH1A1 ALDH9A1 ALG5 ALG9 AP3M2 APOA1 APOC3 APOE ARF5 ARFGAP2 ARHGAP17 ARHGEF7 ARID4B ARK2N ASGR1 ASPHD1 ATAD3B ATG3 B4GALNT1 B4GALT1 BBX BCAM BCAS1 BCL2L12 BCL9L BCOR BICD1 BLTP2 BORCS7 BRIP1 BSDC1 C2CD2L C2orf72 C3 CA2 CALCOCO1 CAPG CASP3 CASP6 CBR4 CBX8 CCDC90B CCNDBP1 CCNY CD151 CDC45 CDIPT CENPH CEP170 CFH CGGBP1 CHMP2A CHMP4A CHMP5 CHMP6 CHP1 CHST13 CIB1 CISD2 CLN6 CNOT7 CNST COA4 COL4A2 COPS7B COX17 CPLX2 CREBBP CSF2RA CSNK1G3 CSTB CSTF2T CTDSPL2 CUL7 CWF19L2 CYFIP2 CYP4F11 DAOA DBI DCBLD2 DDAH2 DDX19A DERL1 DHFR DHRS1 DHRS2 DIAPH2 DMAP1 DNAH10 DNAH9 DNAJC1 DNAJC9 DNMT3A DOCK1 DPP9 DSC1 DSC2 DSG1 DSG3 EDRF1 ELF1 ELOA ENG ENPP3 ENSA EPCAM EPHB2 ERCC2 ERGIC3 ESS2 EXTL2 F11R FAHD2B FAM234B FAT1 FBLN1 FGA FGB FGG FKBP9 FLYWCH2 FN3K FOXO3 FOXP4 FRG1 FZD3 G6PC3 GALNT14 GALNT6 GATD1 GBP2 GIP GK5 GNG10 GPAA1 GPAT4 GPC4 GPD1 GPR108 GPRC5A GPX8 GRAMD2B GSE1 GSN GSTP1 H1-2 H1-4 H3-3A HERC5 HEXA HGSNAT HINT3 HKDC1 HLA-B HLA-E HMGCR HNF4A HP HPDL HPF1 HS2ST1 HSPA2 HYPK IFI30 IFIT1 IFRD1 IGSF1 IMMP2L INA IQSEC1 ISG20L2 ITGA1 ITGA3 ITGB3 ITIH2 JAGN1 KAT8 KIF13B KIF20B KMT2B KNSTRN LAMB3 LAMC2 LAMP1 LAMTOR1 LCMT2 LDB1 LIMCH1 LIMD1 LMAN2L LRP1 LUZP1 LYN LYZ MACROH2A2 MAD2L1 MAEA MANEA MAP2K6 MAP4K3 MAP4K5 MAP7 MAPT MBLAC2 MFGE8 MGMT MICA MIER1 MMP10 MOB4 MRFAP1 MRPL16 MRPL51 MRPL9 MRPS2 MRPS21 MRTFB MTFP1 MUS81 MYH14 MYLK MYO5A MYORG MZT2A NABP2 NCOA7 NDUFA6 NDUFB4 NDUFS7 NDUFV3 NEFH NENF NEXN NFXL1 NHLRC2 NIBAN1 NME3 NME6 NMRAL1 NNMT NOS3 NPC2 NPEPL1 NRM NSD3 NSL1 NT5C3B NUFIP2 NXT1 OPTN OR7D2 OS9 OSBPL3 OXNAD1 OXR1 OXSM P3H3 P3H4 PAH PAK4 PARD3 PARP12 PCBP3 PDHA2 PDLIM2 PDLIM3 PDPK1 PEA15 PHF1 PHYH PIGB PIK3CA PIK3CB PIPOX PKN1 PLCE1 PLCG2 PLCL2 PLGRKT PLIN2 PLPP2 PNISR PNKD POFUT4 POLR1F POMT1 PPFIBP1 PPHLN1 PPIE PPP1R18 PPP6R1 PRCC PRDM2 PREX1 PROCR PRR12 PRSS56 PSEN2 PSMB6 PSMF1 PTGR2 PTPN2 PTPRS RAB24 RAB5IF RAB6A RABGGTA RABGGTB RALGAPA2 RAMAC RAP2B RBFOX2 RBM15B RBM24 RBM42 RBM4B RBMS1 RBPMS RC3H1 RCCD1 REEP3 RERE RHOB RIN1 RIOK1 RIPK1 RMP24 RNF121 RNF149 RP9 RPL22 RPL34 RSRC1 S100A4 S100A7 SAC3D1 SAMD1 SDR16C5 SEC61A2 SELENOH SENP1 SETD7 SHPK SIRT1 SIRT7 SIX1 SLC12A6 SLC1A3 SLC25A19 SLC29A1 SLC29A3 SLC2A6 SLC2A8 SLC35B2 SLC38A5 SLC39A8 SLC43A3 SLC7A1 SLC7A11 SMARCAL1 SMG9 SMOC1 SMTN SNTB1 SNX12 SNX4 SORL1 SPAG7 SPCS1 SPPL2B SREBF1 SRGAP1 SRGAP2 ST3GAL4 ST6GAL1 STK11IP STK38L STK39 STON2 STS STX17 SULT1A4 SYNPO SZRD1 TAB1 TAF6 TAF8 TAOK2 TAX1BP3 TCEAL4 TDG TF THEM4 TIMM21 TIMP1 TLCD1 TLE3 TMEM41B TMEM65 TMEM70 TMSB4X TMX4 TNFRSF10D TOM1 TOM1L1 TP53RK TPP1 TPRG1L TPX2 TRAPPC12 TRAPPC2L TRIM47 TRIP6 TRIR TSLIG1 TSPAN13 TST TTC19 TTN TUBB2A TUBB8 TYMP UBA52 UBP1 UCHL1 UFC1 UNG UNK UPP1 USE1 USP19 USP47 UXS1 VAMP7 VASN VGF VPS35L VPS4A VSNL1 WDR54 WDR62 WDR70 WDR76 XTBD1 YIF1A ZC3H8 ZDHHC17 ZDHHC18 ZFHX3 ZGRF1 ZMAT2 ZNF106 ZNF217 ZNF384 ZNF512 ZNF593

Column: 13020_2025_1259_MOESM9_ESM.xlsx-HepG2-HepG2
Genes (549): AAR2 ABCA1 ABCA3 ABCB1 ABHD14B ABHD17B ACSS1 ADD3 ADGRE5 ADPRS AGA AGMAT AGXT AHSG AKAP12 ALDH1L1 ALG9 AMBP AMBRA1 AMOTL2 AMT ANKRD39 ANTKMT ANXA3 APC APOA1 APOBEC3B APOC2 APOE ARAF ARFGAP2 ARFGAP3 ARIH1 ARPP19 ASAH1 ASPNAT ATG4B ATOX1 ATP5IF1 ATP6V1E1 AURKB B4GALNT1 B4GALT1 B4GAT1 BAG5 BAK1 BASP1 BICD1 BICD2 BMI1 BNIP3 BPHL BRIP1 BSDC1 C11orf98 C3 C3orf38 CA2 CA5B CAAP1 CACNA2D1 CAMK2G CAPG CASKIN2 CASP6 CCDC171 CCDC90B CCDC97 CD44 CD74 CD9 CDCA2 CDR2 CEACAM1 CEP85 CERS6 CFB CFI CHD3 CHID1 CHMP2A CHMP5 CHMP6 CIAO1 CKS2 CLDN1 CLDN19 CLDND1 CLTA CLU CNNM4 COBL COBLL1 COG3 COL16A1 COMMD1 COMMD3 COMMD4 COPS8 COX7A2L CPNE2 CREBBP CRYAB CSPG4 CTBS CTSH CWF19L2 CYP1A1 CYP2W1 CYP4F11 CZIB DAOA DAPK1 DBR1 DCAF7 DCBLD2 DCTD DCTN5 DDT DEK DENND4C DERL1 DFFB DGCR8 DHFR DHRS2 DHX29 DIDO1 DIPK1A DLG3 DLGAP5 DLK1 DMAC1 DNAH10 DNAH9 DNMT3A DNMT3B DOLK DPM3 DPY19L1 DR1 DSC1 DSCC1 DSG1 DYNLRB1 EHBP1L1 EHMT1 EIF3D ELL EMC10 EMC2 EMC4 EMC9 ENPP3 EPB41L1 EPHB2 EPN1 ERBB3 ERCC3 ERCC6L EXD2 EYA3 F2 FAF1 FAM107B FAM3C FAM8A1 FAR1 FBXW5 FGA FHL1 FIP1L1 FOLH1 FOSL1 FST FTCD FUCA1 FXYD2 FXYD5 GABARAPL2 GALNT14 GCNT3 GDF15 GDI1 GGH GINS1 GIT1 GJB1 GK2 GLOD4 GMPPB GOLT1B GPAM GPAT4 GPD1L GPHRB GPR142 GPX1 GRB7 GSDMD GSTM3 GSTP1 GTF2E2 GTF2H2C GTPBP3 H3C1 HABP2 HAUS6 HBS1L HDHD5 HEATR6 HELLS HERC4 HEXIM1 HIF1AN HIRA HLCS HMGA1 HMGCL HOGA1 HP HPF1 HSPA12A HSPA2 IFT27 IGFBP1 IGSF1 INTS14 INTS15 IQSEC1 ITGB4 ITPKA JAG1 JAGN1 JAM3 KDM3A KHDC4 KIF15 KLC4 KLHL26 KMT2B KRAS KTI12 LACTB LAMTOR1 LAMTOR2 LCN2 LDHB LDLR LEPROTL1 LGALS2 LGALSL LGR5 LHPP LNPK LRRC8E LTN1 MAGEB2 MAGED2 MANEA MAOA MAP1B MAP2K1 MAP2K2 MAP4K5 MCAM MCM2 MCOLN1 MCRS1 MDK ME1 MED30 MEF2D MELK MERTK METTL16 METTL2B MGST2 MMS22L MOCOS MRC2 MRFAP1 MRPL11 MRPL33 MRPS15 MSH3 MSN MT-CO3 MT1E MT2A MTFP1 MTMR6 MYCBP MYCBP2 MYL1 MYLK NABP2 NACC1 NAGK NAPRT NAPSA NCAM2 NCOR2 NDC80 NDUFA6 NDUFB11 NEFH NELFB NFATC2IP NHLRC2 NIT2 NLRP2 NME3 NMRAL1 NOS3 NRP2 NRSN2 NSL1 NSMCE4A NSUN4 NT5C3B NT5DC1 NT5E NUDT1 NUSAP1 NXT1 ODF2 OGA OGFOD3 ORM1 OSBP2 OSBPL2 OSBPL5 OSBPL6 OSBPL9 OXNAD1 OXR1 OXSR1 PAIP1 PAK4 PALLD PARP12 PATL1 PAXX PCGF2 PCGF6 PDLIM2 PELO PFDN2 PFKM PGS1 PHLDB1 PHYH PHYHIPL PIGO PINX1 PIPOX PKN1 PLSCR1 PNISR PNKP PNPLA6 POLA1 POLA2 POLD2 POLD3 POLG2 POLR1E POLR2M POMT1 PON3 PPP1CB PPP1R14B PPP4C PREX1 PRIM1 PRKAB1 PRKCA PRKCD PRMT2IP PRPF39 PRRC1 PRXL2A PSMB7 PSMF1 PTCD1 PTER PTPN2 PTPRG PUSL1 PXK QRICH1 RAB21 RAB5IF RAB6A RAB6C RAB8B RABGEF1 RABL6 RALGAPA2 RASAL2 RBFOX2 RBM15B RBM22 RBM4B RBM5 RBP4 REPS1 RGPD5 RHOB RIN1 RIOX2 RLN2 RNF31 RP9 RPL22 RPP38 RPS27L RRP36 RSL24D1 RUSF1 S100A11 S100A16 S100A3 S100A4 SACS SAMD9L SAP130 SCCPDH SDC4 SDSL SERPINA3 SERPINB10 SERPINE1 SERPINF2 SGPP1 SHPK SIRPA SLC16A6 SLC20A1 SLC20A2 SLC25A20 SLC46A1 SLC5A3 SLC5A6 SLC67A2 SLC6A14 SLCO4A1 SMAD3 SMARCA1 SMARCE1 SMC5 SMLR1 SNTB1 SNX31 SORCS2 SPARC SPG11 SRC SRGAP1 SRSF7 SS18 STK10 STK38L STMN3 STX18 SYNE2 SYNE3 SYNM TAGLN2 TAPT1 TATDN1 TCEAL4 TDRP TERF2IP THAP4 THEM4 THOC7 TIMP1 TLCD1 TMEM126A TMEM177 TMEM63B TMEM68 TMEM70 TMSB10 TMX4 TNFRSF10D TOM1L1 TOM1L2 TOMM20 TOMM5 TOP3B TPRG1L TRA2A TRAF2 TRAPPC2L TRAPPC3 TRAPPC8 TRIM65 TRIOBP TRIP6 TRPV2 TSPAN14 TTC3 TTC38 TTR TUBAL3 TUBB4A TUBB6 TXNL4A TYMP UBA3 UBA52 UBD UBE2M UBQLN4 UGCG UGT2B17 UGT2B7 UGT8 UHRF1 UNC119B UNG UPP1 USP19 USP22 USP24 USP3 USP48 UTP25 VAMP2 VAMP4 VASN VSNL1 WBP11 WDR37 WDR44 WDR70 XTBD1 YIF1A ZC3H8 ZCRB1 ZDHHC17 ZEB1 ZMYM1 ZNF217 ZNF428 ZNF771

Column: 13020_2025_1259_MOESM9_ESM.xlsx-co-DEPs-gene_name
Genes (53): ALG9 APOE ARFGAP2 B4GALT1 BSDC1 CASP6 CCDC90B CHMP2A CHMP5 CHMP6 CREBBP CWF19L2 CYP4F11 DAOA DHRS2 DNAH10 EPHB2 GALNT14 GSTP1 HP HPF1 HSPA2 IGSF1 KMT2B MAP4K5 MYLK NABP2 NHLRC2 NME3 NMRAL1 NOS3 NSL1 PIPOX PKN1 POMT1 PREX1 PTPN2 RAB5IF RAB6A RHOB RPL22 S100A4 SHPK SNTB1 TCEAL4 TIMP1 TMX4 TPRG1L UNG UPP1 VASN VSNL1 ZDHHC17

Column: 13020_2025_1259_MOESM10_ESM.xlsx-Sheet1-Unnamed_1
Genes (132): ACACA ACACB ACVR1B ACVRL1 ADAM10 ADORA1 AKR1C3 ALOX12 ANPEP APEX1 ATG4B AURKB AXL BCR BLM C5AR1 CACNA1B CACNA1H CAPN1 CCR1 CDC25C CDK1 CFTR CLK1 CLK2 CLK4 CNR2 CPT2 CSNK2B CTSD CXCR4 CYP3A4 CYSLTR2 DCUN1D1 DRD1 DRD2 DRD3 DUSP3 EGLN1 EP300 EPHB2 F13A1 FFAR2 FFAR4 FGR FKBP1A FLT3 FOLH1 FPR1 FPR2 FPR3 FYN GLRA1 GLS GPBAR1 GPR17 GPR55 GRIN1 GRM5 HIF1A HRH3 HSD11B2 HSP90AB1 HTR2A HTR2C HTR7 ITGB1 ITK KDM1A KDM4A KDM4C KEAP1 KLF5 KLK1 LDHB LYN MAOA MAOB MARK3 MARK4 METAP2 MME NFE2L2 NFKB1 NOS2 NOS3 NR1I2 NR3C2 NR4A1 NTRK1 NTRK3 PDE11A PDE3A PDGFRA PDGFRB PHF8 PIK3CB PIK3R1 PKN1 PLA2G2A PRCP PRKAA1 PRKACA PRKCZ PRMT5 PROC PSMB1 PSMB2 PSMB9 PTK2B PTPN2 QRFPR RAB9A RET RPS6KA1 S1PR5 SCD SLC2A1 SLC5A2 SLC6A3 SLC9A1 STING1 STK3 TDO2 TFPI TLR8 TMPRSS6 TNIK TNK1 TOP2A TRIM24 TYRO3
